Paper: PMC10203145
Gene lists read by software from the paper's tables and supplementary files (Rummagene). Names were converted to human gene symbols, whatever the organism studied; row order is not kept.

Column: 41467_2023_38530_MOESM3_ESM.xlsx-SupplementaryData5-Supplementary_Data_5
Caption: snRNA-seq data was generated from the dlPFC for 20 female subjects with MDD and **1**  Supplementary Data 1 − 8
Genes (390): ABHD8, ACBD7, ACO2, ACTB, ACTG1, ACTR1A, ADAMTS9, ADGRG1, AGT, AGTRAP, AHSA1, ALDOC, ALOX12B, ANKRD10, ANOS1, ANTXR1, ANXA6, AP2S1, APLP1, APOD, APOE, AQP1, AQP4, ARF1, ARF3, ARL6IP1, ARL6IP5, ARPP19, ASMT, ASPNAT, ATP1A2, ATP1A3, ATP1B1, ATP1B2, ATP5F1B, ATP5F1D, ATP5MC2, ATP6V0C, ATP6V1E1, ATP6V1G2, B4GAT1, BCL6, BEX1, BEX2, BHLHE40, BSCL2, BSG, C16orf89, C1QTNF4, C1orf115, C3orf49, CADM3, CADM4, CALM1, CALM2, CALM3, CALR, CAMK2N1, CAPNS1, CBX6, CCK, CD22, CD59, CD81, CD82, CDC42EP4, CEND1, CFL1, CHCHD10, CHCHD2, CHRM3, CHST11, CKB, CLDN10, CLIP3, CLSTN1, CLU, CNP, CNR1, CNTN5, CNTNAP4, COX6B1, COXFA4, CRB2, CSMD1, CSPG5, CST3, CSTB, CTSD, CYBB, CYCS, CYSLTR1, DAG1, DCTN1, DDAH1, DDIT4, DDX24, DEPP1, DHCR24, DIRAS1, DLGAP2, DUSP1, DYNLL1, DYNLL2, DYNLRB1, EDNRB, EEF1A2, EFNA5, EGR4, EIF1AX, EIF4A1, EIF4A2, EIF4G2, EIF4H, EIF5A, ELOVL2, ELOVL5, EMX1, ENO2, EZR, F3, FADS2, FAIM2, FAM107A, FBXL16, FGFR3, FGFRL1, FRMPD4, FSHR, FXYD6, FXYD7, GABRA2, GABRG3, GADD45B, GALNTL6, GALR1, GAPDH, GDI1, GJA1, GJB6, GLUL, GNA14, GNAO1, GNG3, GPR17, GPR37L1, GPRC5B, GPX4, GRIK1, GRIN2A, GRIN2C, GRINA, GTF2F1, H1-10, H3-3A, H4C3, HEPACAM, HEPN1, HES1, HES6, HEXIM1, HILPDA, HLA-DQB1, HLA-DRB1, HNRNPUL2, HPCA, HSP90AA1, HSP90AB1, HSPA1A, HSPA1B, HSPB1, HTRA1, ID1, IDS, IPCEF1, IQCJ-SCHIP1, IRF2BPL, ITGA8, ITM2C, JUNB, KCNF1, KCNH7, KCNJ10, KIAA1217, KIRREL3, KLC1, KLHL1, KLHL35, KSR2, LDHB, LINGO2, LRMDA, LRPAP1, LRRC61, LRRC8A, LY96, MARCKS, MARCKSL1, MDH1, MEF2C, MGAT4C, MIF, MLC1, MRPS26, MT1E, MT1X, MT2A, MTURN, MYORG, NAP1L2, NAP1L3, NAPB, NCAN, NCDN, NDRG4, NDUFA11, NDUFC2, NEUROD6, NFE2L1, NID1, NKAIN2, NKAIN3, NLRC4, NPY, NPY5R, NRGN, NRXN3, NSF, NUAK1, NUCKS1, NUCLEOLIN, OGT, OLFM1, OLFM2, OPRK1, P2RY1, P2RY12, P2RY14, PAX6, PCSK1N, PDE5A, PEA15, PEBP1, PGK1, PHYHIP, PINK1, PIP4K2B, PKM, PLAT, PLK2, PLPP3, PLTP, PLXDC2, PMP2, PNMA1, PNMA2, PNMA8B, PPIA, PPP1CB, PPP1R3C, PPP2R1A, PRDX1, PRDX2, PREX2, PRKAR1B, PRNP, PRPS1, PRRT1, PRRT2, PSAP, PTMA, PTMS, PTN, PTTG1IP, RAB3A, RAC1, RANBP3L, RASD1, RGMA, RGS4, RGS6, RHOB, RNF187, ROBO2, RPL18, RPL26, RPL7, RPS27A, RTL8C, RTN4R, RYR2, S100A1, S1PR1, SAP18, SATB1, SCG2, SCG5, SDC4, SELENOW, SEMA3E, SEMA5A, SERINC1, SERINC3, SERPINA3, SERPINE2, SLC17A7, SLC1A2, SLC1A3, SLC1A4, SLC22A6, SLC39A12, SLC6A11, SLC6A3, SMIM13, SNCB, SNX17, SOCS3, SOD1, SPARCL1, SPDYE1, SPINT2, SPOCK2, SSU72, STMN1, STMN2, STMN3, STX1B, SYN1, SYP, TAC1, TAFA1, TBCB, TBR1, TDG, TENM2, TFRC, TGOLN2, THSD7A, THY1, TIMP3, TKT, TLE5, TMBIM6, TMED7, TMEM130, TMEM160, TMEM38B, TMT1A, TOM1L1, TPI1, TRAPPC5, TRIL, TSPYL1, TSPYL4, TTYH1, TUBA1A, TUBA1B, TUBA4A, TUBB, TUBB2A, TUBB2B, TUBB3, TUBB4A, TUBB4B, UBB, UBC, UBE2M, UBQLN2, UNC5D, UQCR11, UQCRH, USH1C, USP11, VAMP2, VDAC1, VGF, VSNL1, WBP2, WFS1, WIF1, YIPF3, YOD1, YPEL3, YWHAB, YWHAG, YWHAH, ZFP36, ZMAT4, ZNF221, ZNF358

Column: 41467_2023_38530_MOESM3_ESM.xlsx-SupplementaryData6-Supplementary_Data_6
Caption: snRNA-seq data was generated from the dlPFC for 20 female subjects with MDD and **1**  Supplementary Data 1 − 8
Genes (137): ABCG2, ABO, ADAMTSL1, ADARB2, ADCYAP1, ADGRG7, ALK, AP2S1, ASIC2, ATP5F1D, ATP8A2, BCL11A, BCL2A1, BSPRY, C1QTNF1, CACNA1B, CACNA1E, CACNA2D3, CACNG5, CADPS, CAMK2N1, CCDC144A, CCL4L2, CCSER1, CD14, CD6, CKB, CLDN5, CLSTN2, CNTNAP2, CUX2, DLGAP1, DLGAP2, DNAH14, DYNC1I1, EMP1, EYA4, FBXL7, FGF13, FKBP5, FREM1, FRMPD4, GABRG3, GALNT17, GALNT18, GRIK1, GRIK3, GRIN2A, GRM4, HIF3A, HSP90AB1, HSPA6, HSPB1, HTR2C, IL1B, IL1RAPL1, JHY, KCNE4, KCNH1, KCNH7, KCNQ5, KIAA1217, KIAA2012, LBH, LDB2, LENG1, MAL, MARK1, MATN1, MBP, MEIS3, MRPL41, MSR1, MTUS2, MYT1L, NEGR1, NELL1, NPY, NR4A3, NRARP, NRG1, NRM, NTM, NXPH1, OLFM3, ONECUT2, PAIP2B, PCSK2, PKHD1, PLAT, PLD5, POLR3D, PPM1E, PRNP, PTPRT, RAC1, RALYL, RAPGEF5, RBFOX1, RGS7, RIMBP2, RIMS1, RIMS2, ROBO2, RPL22L1, RUNX2, RYR2, S100B, SAMHD1, SFMBT2, SGCZ, SH3BP1, SH3D19, SLC35F3, SLC38A11, SLC4A10, SLIT3, SNCB, SNTG1, SOCS3, SOX6, STXBP5L, SV2C, SYNPR, TAFA1, TDRD5, TENM2, THSD4, TINAG, TSHZ2, TUBA1B, TUBB3, VENTX, VWC2L, XBP1, XKR4, ZNF804B

Column: 41467_2023_38530_MOESM3_ESM.xlsx-SupplementaryData7-Supplementary_Data_7
Caption: snRNA-seq data was generated from the dlPFC for 20 female subjects with MDD and **1**  Supplementary Data 1 − 8
Genes (550): AARS1, ABCA6, ABCG2, ABO, ACTB, ACTG1, ADAM23, ADAMTS9, ADAMTSL1, ADARB2, ADCYAP1, ADGRB3, ADGRG1, ADGRG7, ADGRL2, ADRM1, ALDOC, ALOX12B, ANKRD10, ANKS1B, ANOS1, ANTXR1, ANXA6, AP2M1, AP2S1, APLP1, APOE, ARF1, ARF3, ARHGDIA, ARHGDIB, ARL6IP1, ARPP19, ASIC2, ASPNAT, ATP1A3, ATP1B1, ATP1B2, ATP5F1A, ATP5F1B, ATP5F1D, ATP6AP2, ATP6V0B, ATP6V0C, ATP6V0D1, ATP6V1B2, ATP6V1E1, ATP6V1G2, ATP8A2, ATRNL1, ATXN7L3B, B4GAT1, BAG3, BCL11A, BEX1, BEX2, BEX3, BEX4, BHLHE40, BICDL1, BNIP1, BRINP3, BSCL2, BSG, BTNL9, C1QTNF2, C1QTNF4, C1orf115, CACNA1B, CACNA1C, CACNA1E, CACNA2D3, CACNG2, CADM2, CADM3, CADPS, CADPS2, CALB2, CALM1, CALM2, CALM3, CAMK2B, CAMK2N1, CAPNS1, CBX6, CCBE1, CCDC39, CCK, CCL4L2, CCSER1, CD22, CD300A, CD59, CDH12, CDH18, CDH8, CDIP1, CEND1, CEP112, CES4A, CFL1, CHCHD10, CHL1, CHN1, CHRM3, CIMAP2, CKB, CLDN10, CLIP3, CLSTN1, CLSTN2, CLTB, CLU, CNTN4, CNTN5, CNTNAP2, CNTNAP5, COL4A4, COLEC12, COX5B, COX6B1, COXFA4, CREG2, CSMD1, CSMD2, CSMD3, CSPG5, CST3, CTSD, CTXN1, CUX2, CXCL14, CXXC5, CYBB, CYCS, CYP4X1, DAB1, DAPL1, DCTN1, DCX, DDAH1, DDX24, DGKB, DGKI, DIRAS1, DLGAP1, DLGAP2, DMD, DSCAM, DUSP1, DYNC1I1, DYNLL1, DYNLL2, DYNLRB1, EDNRB, EEF1A2, EGR1, EIF1AX, EIF4A1, EIF4A2, EIF4G2, EIF5A, ELOVL5, EMP1, ENO1, ENO2, ENPP2, ENTREP2, ERBB4, EYA4, EZR, F3, FAIM2, FAM184A, FAM81A, FBLN1, FBXL16, FGF12, FGF14, FIBIN, FKBP1A, FKBP8, FOS, FRMD4A, FRMPD4, FSHR, FXYD6, FXYD7, GABARAP, GABBR2, GABRA2, GABRD, GABRG3, GADD45B, GALNT17, GALNTL6, GAPDH, GDI1, GHITM, GHR, GJA1, GLDN, GLIS1, GLUL, GNAO1, GNAS, GNG3, GPC6, GPR37L1, GPX4, GRAP2, GRIA1, GRIA4, GRIK1, GRIK2, GRIK3, GRIN2A, GRIN2D, GRINA, GRIP1, GRM5, H1-10, H3-3A, HECW1, HEPACAM, HEPN1, HES1, HES5, HEXIM1, HILPDA, HNRNPK, HPCA, HS6ST3, HSP90AA1, HSP90AB1, HSPA1A, HSPA1B, HSPB1, ICA1L, IDS, IFI30, IL1RAPL2, ILDR2, INA, IPCEF1, IRF2BPL, JUNB, JUND, KALRN, KAZN, KCNE4, KCNF1, KCNG3, KCNH7, KCNIP4, KCNJ4, KCNMB2, KCNQ5, KIAA1217, KIAA2012, KIRREL3, KLC1, KLHDC3, KSR2, LBH, LDB2, LHFPL3, LINGO2, LIPC, LIPG, LRFN5, LRP1B, LRRC4C, LRRTM4, MAL, MAP2K2, MAPK10, MARCKS, MARCKSL1, MARK1, MBP, MCTP1, MDGA2, MDH1, MEIKIN, MEIS3, MFGE8, MIF, MMP16, MOBP, MRFAP1, MROH8, MRPL41, MRPS26, MTCH1, MTRFR, MTURN, MTUS2, MYORG, MYRIP, MYT1L, NAGA, NALF1, NAP1L2, NAP1L3, NAPA, NAPB, NCAN, NCDN, NDRG4, NDUFC2, NDUFS2, NDUFS3, NEGR1, NELL1, NEUROD6, NFE2L1, NFILZ, NHLRC1, NID1, NINJ1, NKAIN3, NPTXR, NPY, NPY2R, NR4A1, NR4A3, NRBP1, NRG1, NRGN, NRXN1, NRXN3, NSF, NUAK1, NUCKS1, NUCLEOLIN, NXPH1, OLFM1, OLFM2, OLFM3, ONECUT2, OPCML, P2RY12, PAFAH1B2, PALM2AKAP2, PASK, PAX6, PCDH15, PCDH20, PCDH7, PCSK1N, PCSK2, PDE10A, PDE4D, PDE8B, PDZD2, PEA15, PEBP1, PEG3, PGAM1, PGK1, PHYHIP, PINK1, PIP4K2B, PKHD1, PKM, PLAT, PLBD1, PLCB1, PLK2, PLPP3, PLXDC2, PMP2, PNMA1, PNMA2, PNMA6A, PNMA8B, POLR3D, PPIA, PPM1E, PPP1CB, PPP2R1A, PRDX1, PRDX2, PREPL, PRKAR1B, PRNP, PRPS1, PRRT1, PRRT2, PSAP, PTMA, PTMS, PTN, PTPRD, PTPRM, PTPRN2, PTPRQ, PTPRR, PTPRT, RAB3A, RAC1, RALYL, RANBP17, RBFOX1, RBFOX3, RELN, RGS4, RGS6, RGS7, RHBDD2, RIMS1, RIMS2, RNF187, RNF220, ROBO2, RPL22L1, RPL31, RPL7, RPS11, RPS27A, RTN4R, RUNX1T1, RYR2, S1PR1, SATB1, SCG2, SCG5, SDC4, SDK2, SELENOK, SELENOW, SEMA5A, SERINC1, SERINC3, SERPINE2, SERPING1, SGCZ, SH3BP1, SHISA9, SLC17A7, SLC1A3, SLC2A3, SLC30A3, SLC35F3, SLC38A11, SLC39A12, SLC4A10, SLC6A9, SMC1B, SNCB, SNTG1, SNX17, SOCS3, SOD1, SORBS2, SORCS1, SPDYE1, SPINT2, SPTBN4, SRM, SRP14, ST18, ST6GALNAC5, STMN1, STMN2, STXBP5L, SV2A, SYN1, SYNPR, SYP, TACR3, TAFA1, TAGLN3, TBCB, TBR1, TCEAL2, TDG, TENM2, TERF2IP, TEX26, TFRC, TGOLN2, THRB, THSD7A, THY1, TIMP3, TKT, TLE5, TMBIM6, TMEM108, TMEM130, TMEM132C, TMEM132D, TMEM145, TMEM178B, TPI1, TRAPPC5, TRHDE, TRIL, TRIM9, TRPM3, TSHZ2, TSPYL1, TSPYL4, TTYH1, TUBA1A, TUBA1B, TUBA4A, TUBB, TUBB2A, TUBB2B, TUBB3, TUBB4A, TUBB4B, TXNRD3, UBALD1, UBB, UBC, UBE2M, UBQLN2, UBTF, UNC80, USH1C, USP11, VAMP2, VGF, VPS35, VSNL1, VWC2L, VXN, WBP2, WDR17, WDR82, WFS1, WIF1, XBP1, XKR4, YIPF3, YPEL3, YRDC, YWHAB, YWHAG, YWHAH, YWHAZ, ZNF135, ZNF385B, ZNF483, ZNF804A, ZNF804B
